Gene lists read by software from the paper's tables and supplementary files (Rummagene). Names were converted to human gene symbols, whatever the organism studied; row order is not kept.

Genes (1690): IGF1, CHMP5, PRDX3, CDKN1C, TTC39A, LDB2, MAF, FCER1A, TMEM14C, KRT15, PDE7A, ADSS2, FILIP1L, CD47, MEIS2, TAOK3, DBI, PLD5, APPL1, LRCH2, P3H2, CFAP70, CCNG2, HUWE1, CNTN1, BASP1, TRPM7, PHGDH, RARRES2, TMEM132C, CDC16, HMGN1, GNA11, SLC71A1, LAMTOR3, CRLS1, BCL2, PDE6D, ZNF302, PRKAR2B, HSPA8, SPOCK3, DUOX1, VPS26A, CEP15, KDM2A, NKAPL, ITM2A, RAB6A, KRT5, RBL2, FAM120A, GSTT2, CPNE4, ILK, R3HCC1L, CDCA7, HSP90B1, MACROD2, NFIA, C14orf132, NR3C2, UPK3A, ACTG2, PAQR3, AJUBA, PTPRO, ENSA, ZNF671, GLYR1, HERC6, HOXB8, TNC, GPM6B, GABARAP, H3C7, YES1, CC2D1A, TOMM70, GLIPR2, ELF2, PLP1, ZNF395, IFT52, SYCP2, CCNC, DNAJB5, NUAK1, SAMD9L, PFN2, CFL2, SLC35A1, CYP3A7, PSAP, CD36, DPT, QKI, SGCB, UBXN4, ASXL2, IGF2R, CTSV, ZNF117, MIDEAS, PENK, ZNF714, SET, ZNF615, NSD3, BRCC3, GNB1, RGS5, RFXAP, CYB561, DZIP1, ABCC1, AAMP, DEK, SLC22A4, AFG3L2, ZNF492, HTR2C, ARL6IP6, MAT2B, CAMK4, VCPKMT, PTGER2, GLIPR1L1, HOXB2, BHMT2, C6, SYNE2, ACAD8, IFNLR1, KANK2, TAGLN, ANOS1, SCRN1, PDE4B, PAX3, SPEG, VWA5A, CALR3, KRR1, GAREM1, LACC1, EYA4, GABRE, BZW1, CIRBP, NPPB, H1-5, LGALSL, UBE2L6, PIK3C2A, KRT13, MYOF, MTF2, DCAKD, MT2A, ABCA8, CRK, NR0B1, SLC35F4, ARMCX1, SEC24D, GNAZ, CST3, PTH, TCF7L2, ZNF800, NKX2-8, LARP7, CCSER2, VBP1, ACP3, ZNF287, VILL, PAK1IP1, TAF11, PLCL2, SLC24A3, SFRP1, CD164, ANAPC16, NSRP1, NID2, BMI1, SMARCC2, ADAMTSL3, ATP5F1B, DAGLA, SORD, NPR3, CMYA5, MSMO1, CPLX3, ZSCAN18, SYNM, BUB3, CES2, ZNF426, ADGRG1, DIRAS3, SRR, KDSR, SRSF5, GCNA, PDZRN4, EEF1A1, SLC35A5, MED1, MPDZ, HGD, GTF2IRD2, AKAP11, DYNC1LI2, KLF5, PTCHD1, SMURF2, SNTB2, PGAP4, ALDH6A1, CRISPLD2, ACSL4, TM9SF2, ZNF25, OMD, RBAK, CYP51A1, SATB1, CACNA1G, C3orf18, NDFIP1, PCDH18, CCDC112, SEC61G, EHHADH, SLC22A3, ZEB2, CES1, EDIL3, KIF18A, TDP2, SAMD9, GJE1, KIT, ZNF684, CELSR1, NUP42, SRP9, CHPT1, ZNF573, WDR82, HLA-C, FZD10, CDH17, EIF1AX, SERP1, PCOLCE2, XPOT, OGN, SMARCA2, PLCXD3, XPO1, ZNF493, FHL1, COL4A3, TSLP, RPL23A, ANKRD22, CYP3A5, RDX, HMGN5, KCNH5, TMPRSS2, SMIM11, GIMAP2, CCDC82, CEP290, BMERB1, ADAM9, SLC39A1, NEFH, H2AC6, CPA6, CAVIN2, IFT57, TEF, AGGF1, PPP1R3B, KLHL13, EIF1B, CLMN, GOLGA4, SLC2A11, HSD17B6, HSPB8, KBTBD11, GALNT12, SMC6, ACKR3, CAPZB, RANBP3L, PPP4R1, SPART, RPE65, BBX, GAS1, CYCS, PRPH2, NDNF, GMPR, C7orf33, SCP2, ZNF404, EGF, PPP2R5C, SORCS2, CROT, BTG1, TGFB3, ANG, ZNF280D, C5, ECRG4, SCGB1D2, TPM2, RYBP, NR2F1, ZNF569, FNDC3A, PSMC2, NFE2L2, CDC42BPA, SCNN1A, MTMR4, FUNDC2, TRPC4, AP3S2, MAGEH1, PTN, PDE8B, TLR3, KCTD8, MAP4K5, BCL11A, RFPL3, PHF13, PRXL2A, ROBO1, C9orf78, VAMP1, TEX30, CKB, EPM2AIP1, HOXD1, RAB2A, CSTA, GNGT1, TCF21, PALMD, KYAT3, SUMO2, SCPEP1, H3C6, AP1B1, MAMDC2, RBBP6, NDN, GIMAP1, FMR1, PLSCR1, DNAH11, POF1B, G3BP2, ECHDC1, UPF2, SGCE, SEC62, KANK1, CDH26, PSMG2, LSAMP, RAB1A, CNRIP1, TMEM35A, SULT2B1, CNBP, ENPP2, ZNF441, GPX3, SPCS1, ENPP5, RHOQ, OPHN1, ZNF532, ARF4, HOXD10, ADH5, LIMA1, ZC3H18, RAB28, CKMT2, KRT26, FES, THSD4, HLTF, FN1, USP33, CXCL12, CREG1, DDX3X, IGF1R, MTDH, TPM1, RPS20, ZNF613, SRSF2, SENP7, MT1B, GAB1, FGF7, SCOC, MTRF1L, SLC16A5, BRIP1, ANKRD35, GPR87, BAG3, SLC25A16, SMN2, CASP6, NNT, CHMP2B, C7, ZNF148, RASAL2, MED23, CLIC3, TMED2, LDHB, SNX17, ZNF644, DAAM1, RBP7, SPCS2, MBNL1, MTMR9, STOX2, PACRGL, DUSP3, VPS13C, KLK3, KCNJ8, ACAT2, MAP1LC3B, ARL13B, CDC42EP4, POLK, KLK11, AMIGO2, BOD1L2, PRND, IBSP, PIGX, CYP4Z1, DHRS7, CDADC1, GSTM2, TNFRSF19, DRC11, CDKL5, GATA3, CADM2, H3C3, PTPRM, EPAS1, CARF, TOPORS, ERLEC1, TMEM135, LGALS3, CMTM6, PBDC1, SOX2, MED13, MLLT3, SP100, FBLN1, RTN4RL1, SEMA4G, GSTA4, CALM1, PLEKHA1, COL13A1, SH3BGRL, RAI2, ZFP1, PHF5A, PHF11, ATP2B1, NAP1L5, IGL, KCNK6, TRO, SESN1, CEP350, ZNF521, RAB27A, BCAP29, SCHIP1, CDH19, HMGB1, LARP1, PRKAG1, PRSS50, PCM1, NANS, GLUD2, RYK, ZNF678, RCAN3, SERTAD4, ABCA7, CTBS, PRKDC, KLRF1, CAND2, SCGB1D1, RAB31, RND3, S1PR5, TCF4, CA12, SGCG, RNPEP, NAMPT, ERBIN, VIT, ROBO3, PPP1R12B, ANXA6, HBB, MYL9, LARGE1, SMIM14, CEP68, EFHD2, ZHX1, NAV3, MYL6, TBL1XR1, TRIM2, RADX, SYT17, OAT, KIDINS220, ZNF578, RAB23, NFIB, IER3IP1, FAM217B, MYLIP, TSHZ2, ARHGAP6, SLC39A10, GREB1, ROCK2, SYT4, RAB18, REV3L, H3-3B, ADRA2C, EVA1C, SNRPN, MAOB, NBPF14, TMTC2, CLU, GBP3, EDN3, PODN, MLLT10, RCBTB1, TMEM87B, CNN3, SLC25A37, MRFAP1L1, KLHL2, H2AC1, PTPN9, NELFB, CA14, CAT, BEX2, SLC66A3, TMEM14A, SYAP1, FOXN3, PLS3, BNIP3L, CIB4, ANGEL2, IDH1, PIK3R1, PAGE4, LRIF1, CGNL1, TGFBR3, URI1, ZBTB38, SLC40A1, SYF2, SLC25A4, MARVELD3, BAIAP2L1, COL4A6, FLNC, CALD1, RBM7, FBXL5, ANKRD53, OCIAD1, NTF4, FANCC, ZNF594, NEU1, C4orf33, DPP4, TENT5A, H3C8, GNG11, UNC13C, CRIM1, PAXBP1, ARMC1, KPNA3, CETN2, ACP5, PHLDA2, SELENOT, ATP5F1C, PAH, ZMYND11, MT1M, MSMB, NXPE1, ZFP90, NAP1L1, NBEA, ZNF658, AMY2A, SACS, MUC15, KARS1, GLMP, WIF1, FDFT1, NAA16, KLK2, ANO4, CD9, DACH1, AGL, CBFA2T2, RMDN1, HNRNPA2B1, FXYD3, TRIM7, COL4A1, SNAI2, FBXO9, RANBP9, USP13, LAMP2, CASP1, GGH, ZNF22, SFT2D1, LRP11, MANSC1, NUDT4, GEMIN5, HNMT, AMY2B, PTPN11, CTBP2, EHF, ICA1L, SEC11C, INHBB, SERPINI1, KLK10, UNC50, RNASE4, EFS, HMGN4, FSIP2, DUSP11, ZFP82, ITPR2, CCDC70, PEG10, ITPR1, STAT3, LAPTM4A, VPS29, H3-3A, DOCK1, GPSM2, ANKRD18B, CLINT1, TXNRD1, PRSS16, C11orf52, HHAT, DSP, CAMK2N1, COIL, RBPMS, MT1X, HNRNPR, CD59, F11R, GGT6, SPINK5, CCNI, ZDHHC15, NIPA1, PRNP, STARD3NL, TBC1D9, GPR83, AZGP1, ITM2B, PJA2, YWHAQ, LYRM2, CHST9, SMPDL3A, CAST, BTN3A1, CD46, SASH1, TRPS1, KRIT1, ELN, KAT6A, SPRY2, AVIL, PLEKHA3, TNFAIP8, ZNF43, CSRP2, CPE, OSTC, CD177, SEPHS2, PCK1, VPS4B, PRPS2, ACADL, KRT2, WFDC2, ANKH, SLC71A2, NEGR1, DPYD, MCM9, CPM, ASIC5, TSPAN2, EPHX2, ANTXR2, TSC22D1, RNF146, CAV2, RPS3A, MON1B, ZNF430, RIMS3, MYOT, SS18, PLP2, TPMT, S100A10, SLC2A5, C1orf116, EXOC1, EPSTI1, TP63, WDR47, PCP4, PAIP2, CFD, PDE8A, ZIM3, NUDT15, CYP4B1, SLC22A10, ZNF512, GPD1L, TRNT1, MTBP, ZNF334, VGLL3, CPA3, GJC1, CCDC117, NPTN, HACD1, ALOX15B, BDNF, GET1, TSHZ3, TMEM121B, SPAG1, MECOM, CAV1, ZNF791, SBDS, DHX15, SSPN, ANKRD11, GLO1, STK38, HIGD1A, PPP4R2, ZNF652, RASSF6, NXPE4, TIMP3, PRDX1, SMIM19, RECQL4, BARHL2, BKGD, TXNDC12, RDH11, PNMA1, WNT16, ZNF675, DNAJB4, MAP3K1, ARSJ, CYP20A1, PSAT1, KLK6, DCTN4, EIF3E, CLUL1, NR3C1, LAMB3, BGN, PCBP2, CDIN1, RUNDC3B, VXN, H3-4, FADS1, ANO1, CREB1, HSD17B3, ABHD3, SPOP, YWHAZ, TVP23B, ATP8B4, SNX3, PKHD1L1, SLC15A2, GABARAPL1, ATP6V1D, NREP, RGS7, H2BC21, CNTRL, RSPO3, CPQ, TM2D2, ADAMTS1, LGI1, RCN2, ARID4B, SEC23B, PSMB2, RAP1A, CTNNBL1, MAPK4, TTC7B, VPS50, PEX3, WFDC5, PPIL4, CLXN, NT5C2, ZNF160, WDFY1, IPO7, ADGRA2, OCA2, APCDD1, HOXA5, IFIT1, ARSK, UBE2Q2, NDUFS2, DR1, CCDC8, HTRA1, NELL1, SEC23A, MMP2, HPS1, EFEMP1, AKAP10, GATA1, CUZD1, BIVM, CRYZ, FLNA, DDX5, CAPRIN1, ARL17A, LMO2, MRPS23, ACAA2, NIBAN1, INSIG1, PYGL, DHRS7C, MRPL1, KLK4, EID1, ZBTB20, ELAVL1, CRYAB, REEP5, ZNF454, GABRG3, CYP2C8, PLPP3, BMPR1A, COPG1, MAT2A, ANXA2, PSMD10, UNC5B, XKR6, PTMA, PPP6R3, ASB8, GSTM3, PERP, CNN2, SNCA, LONRF1, SLMAP, CCK, MEAF6, NR2E3, LRRN3, NRXN3, WBP4, TMCO1, ZNF24, FHL2, GNPTAB, HBP1, NPNT, ZNF75D, DNAJB6, ARHGAP5, ZCCHC17, HOXA10, STK26, DSTN, FGFR2, GDPD2, GLCE, ZNF44, CRB1, CAMK2G, PAK1, C11orf58, ANPEP, ACTR2, FOSL1, SELENOP, CSPP1, PIK3CA, FSTL1, PRRC2C, COMMD4, KL, TCEAL4, GASK1A, ZNF185, GDF10, PSMD11, KMT2C, SGK3, CFHR3, TMEM158, HSF2, TIMP4, BARD1, ST8SIA1, MISO1, COL14A1, RNF17, COPZ2, ITGB1, BNIP3, RSRP1, NEXN, PTPRB, SUGP2, BMAL1, EPS8, MED6, PRRT2, PASK, SIAH2, FADS2, SYPL1, H2AC16, OR5F1, DENR, TENT2, BLZF1, ASTN2, RLN2, LRRC19, RO60, ABAT, FYRD1, CCNT2, ADIRF, CTDSP2, MYH11, CABYR, GSN, AHSA1, ZNF540, APOBEC3C, PLAG1, ZNF83, HDGFL3, FZD7, CYBRD1, KHDRBS2, GSTP1, SNX7, BAG2, HYLS1, CALML3, TRAM1, SERPINB13, TRAPPC8, SC5D, SYNC, RMDN2, ZNRF3, TXNIP, KRAS, ZCCHC24, MOCS2, MAPK10, SPTBN1, PITPNB, TSPYL5, ZNF486, PBRM1, HOXA13, MAP10, GSTA2, RBM11, LGMN, ZBED2, TMEM59, CEP19, RBMS1, SFN, ARPC1A, TOP1, OTULINL, MNS1, LINS1, RALB, LPAR6, CMAS, PLN, P2RY1, PRKAB1, EAF2, BOD1L1, SMAD4, GABRG1, DMKN, HLA-B, COL6A1, ATP2C2, STT3B, GSTA3, GYG1, ACOX2, SLC22A17, AMELY, PDGFRA, ZNF654, RPL17, MIS18BP1, TTC1, DERL1, TBC1D8B, SPAG7, MAP4K3, ZNF596, FBXL3, RNF6, NOSTRIN, ARHGEF12, TMT1A, PLOD2, FAM177A1, CAPS2, CXADR, PLAGL1, CAP2, PDE11A, PNRC2, KBTBD7, DYNC1I1, PMP22, FABP4, GOLM2, TSPAN7, SPTSSB, CBX7, ANXA1, SUN3, MPPED2, TMEM45A, DDX24, GLUD1, DPYS, SORBS2, CDC73, DES, IRS1, STX7, ALDH3A2, SLC2A12, CCDC80, FAM110B, ZNF181, CEP120, CILP, CAPN6, HMGN2, GPC1, SCAF4, EAF1, FOXO3, DEFB1, PLEKHH1, GLRX2, BTAF1, RB1CC1, SLC39A6, ITLN1, GSTT1, NECAP1, SARAF, FBXO30, MT1E, CPEB3, RHOBTB3, LCORL, C1D, CHST15, VIM, ZNF429, PCDH7, RGS13, DMXL1, MAD2L1, LMCD1, S100A16, EBP, NMI, RAB9B, CAP1, LRRC39, DACH2, PBX3, HSPH1, DLG1, LDAH, TRIM34, TCEAL2, AUH, RAC1, KBTBD6, SRSF8, ATP6AP2, UCMA, ACTA2, TSHZ1, CCP110, FAM162A, CPAMD8, ECM2, TRIM22, MAVS, HLA-G, ZNF107, FERMT1, HERPUD1, PRKAR1A, SRD5A2, APP, ATP6V0E1, PDPK1, CUL5, PJA1, PPIC, SRSF3, ZFYVE9, NDC80, OSBP, ERGIC2, KRTDAP, FZD3, AQP3, ZNF681, TGM1, ITGA6, SVIL, POFUT2, NR2F2, PPP1CB, SLC33A1, TUBA1A, PICALM, AXIN2, SSX2IP, TSPAN8, ZC3H12A, RWDD2A, ESD, ABHD17B, CYYR1, MMRN1, RAP1B, NUDT10, SCARB2, TUFM, RNF13, BOC, SETD5, ACTRT1, SYTL2, RTN4, VSNL1, PPP1R3C, LITAF, YWHAG, AUTS2, CSTF2T, SERPINA5, PGM3, KLHL20, NEK7, MT1G, RBMX2, ADD3, KHDRBS1, ESRRG, TOGARAM1, SCGB2A1, KIF21A, FTHL17, LRATD1, CEP170, ZFP64, JAKMIP1, KCTD14, ISCU, MPP1, RUNX1T1, CFAP300, CALU, RXRA, ACSL1, H4C15, ASAH1, DHCR24, VDAC3, FOXF1, ITIH5, ISL1, ACTN1, KLHL27, YY1, CYB5B, GSPT1, GATM, AKTIP, CDC42EP3, UBA7, SCML1, TPM4, CMBL, FRMPD2, PPM1D, ELOF1, GABRP, NADK, VAMP7, EIF4G2, LAMA4, EIF4A2, ALDH2, B3GAT2, CDK2AP1, BCAS1, CANX, SREBF2, PDIA6, GCLC, S100A14, SOAT1, ZNF503, ADI1, ZMYM6, PPP2CB, RBMXL3, C6orf62, SNAP25, NONO, TGFBR2, SACM1L, POPDC2, CMTM8, ACADM, GNAQ, BEX1, SRSF11, MESP1, TMEM168, CHAC2, ZNF462, THOC1, PTP4A2, CNTN4, SEC63, NDRG1, TLE2, MORF4L2, LRFN5, FOXP1, SRI, DMGDH, PPP1R7, PI4K2B, TFRC, PPARA, NKX3-1, NCOA4, GPR137C, UCHL1, SNX25, RBPMS2, TRAF3IP2, CAPZA2, PLPBP, ZNF600, ABCE1, ELOVL4, IL9, S1PR4, MAGI2, FAM13C, DKK3, CCND1, LMO4, TMEM254, STAG2, CRYM, PLPP5, PPP1R12A, BCCIP, RNF128, TRIM23, VEZF1, GNRH1, PGRMC1, ASPA, SEMA3C, MAP3K2, AMD1, COX7A2L, SCEL, CLIC6, MOAP1, RSPO1, PDCD7, CCDC88A, GNG4, HIF1A, RGPD5, FUT3, KLHL5, ARHGAP29, TSGA10, CNN1, LHFPL6, IFIT3, STX1B, NCKAP1, ETV1, ARL14, OXR1, TCF7L1, GNMT, CCDC68, AIDA, UNC5D, DUT, GLI3, AKR1B1, PRTFDC1, HSDL1, CCDC81, PRRX1, SHOC2, CDH1, BRD2, PGAM1, SV2B, TMBIM1, ZNF91, FEZ1, RFPL1, APOBEC3G, ANGPT1, PIGH, ZNF267, PALLD, BDH2, MAPKAP1, ROCK1, PRIM2, XAGE3, KRCC1, LDLR, APPL2, HSPB1, AR, FAXDC2, CRYZL1, SLC7A8, PPP1CA, HSPA4L, HEPH, IFI44, RLN1, MED21, NEK1, CD38, CDK17, IFIT2, ANXA3, ACTB, EXPH5, UFM1, H3C1, SERPINF1, FYTTD1, PCMT1, DNM1L, MT1H, LYSET, B2M, TUSC3, ATP6V0A4, PARL, ARFGAP3, ADAM28, PDPN, SIAH1, KCTD20, CCDC25, FOXO1, CHGB, ZFAND6, IFT81, PLEKHA5, GRAMD1C, SMS, PTGDS, MGST3, DDX42, EIF4B, PCNP, MAFB, SYNDIG1, OAZ3, DCN, STAT1, ZNF85, OSBPL6, ACOXL, CLIP4, MARS2, AQP11, RGN, SLC14A1, DSG2, TAX1BP1, EIF3A, CD160, SLC39A7, ENDOD1, SAR1B, KCTD9, ATP1A2, XRCC6, RARB, GNAS, FERMT2, UPF3B, CNGA1, CRBN, ZNF397, TOPBP1, ID4, ZNG1B, ME1, RHOA, COPS9, TSPAN19, GCNT2, ZMAT3, RRAGC, ZFP36L2, CIBAR1, UGP2, GRHL1, NAGK, C1orf115, DIAPH2, AP1S2, LRRCC1, PIK3CB, CARTPT, GAST, MME, TMEM79, TSC22D2, NAA50, MGST1, LGALS3BP, TFAP2B, FGFBP2, NDUFA5, TUG1, HS3ST3A1, HOMER2, ARG2, SMPD1, GARIN3, ITSN1, SLC30A6, SQLE, FNDC4, SOCS6, SLC16A9, RIOK3, FGFBP1, WSB1, SLC27A6, S100B, PEBP4, KCNMB1, APOBEC3F, CELF2, HNRNPAB, MRPL3, MATN2, CCNE2, ZNF649, ACTC1, COL9A1, RPL7L1, GPRASP1, SLC25A41, CLGN, PPM1K, SLIT2, COL17A1, TNPO3, SRPX, ELOVL5, RFPL2, SRP72, NLGN1, HSP90AA1, NAP1L3, RSPRY1, GSDME, STXBP3, CCN6, CITED1, ADCY2, ANGPTL7, EID3, PCSK5, ALDH7A1, PRSS23, XPNPEP1, MATR3, MEIS1, GBP1, LPIN1, RSU1, ZNF12, TMED10, PYGM, STEAP2, ADAMTS5, ATP6V1G1, DMD, TES, EFHD1, DNER, TUB, TSC22D3, ZNF180, ERI1, CDC42EP5, AOC3, HACD4, INTS2, ZMAT1, SPATA2, SLC5A8, MAPK9, MORF4L1, LRRN4, TCEAL1, ATM, COBLL1, EPHA3, ZNF624, SCG3, MCAM, HMBOX1, ZFP37, SCG2, ANGPTL1, HMGCS1, CLK1, EPHA7, FLRT3, ARC, SPARCL1, CDC40, PIEZO2, AK3, BANK1, SDHD, CCDC74B, TF, DEGS1, SCRG1, LRP12, PIF1, ARL5A, CLOCK, BRD7, LEPROT, STEAP1, ASRGL1, PXMP2, SPATA18, CSRP1
Column: pone.0010547.s001.xls-ERG-high-GENES_DOWNREGULATED_IN_ERGhigh
Caption: each subgroup is shown in Fig. 1C and the gene lists are shown in **Table S1**  Genes differentially expressed in tumor subgroups.(0.45 MB XLS)  Click here for additional data file

Genes (921): HLA-DRB5, IGH, SIX4, DUSP1, JMY, PNRC1, AIF1L, SLC25A27, RAB3B, ZNF507, CDC42BPB, ZIC2, LNX1, BIRC3, RAD54B, CAMK1, FZD8, HTRA3, BTBD7, KIF22, NEK3, PCDH11Y, TUT7, RHOB, SLC37A1, IL1RAP, FKBP11, TNFAIP2, LIPF, H2BC15, ZFP36, MS4A4A, EIF4EBP1, NRP2, NIPA2, DIRAS2, XBP1, APOD, TNNI2, PFKFB3, MB, NCAPG, IDO1, FRZB, REG4, IFNGR1, EPOR, MYB, GOLM1, GNL2, HLA-DQA2, ZDHHC11, MYO6, MAF1, PRAC1, ZC3H7B, IL33R, TEAD4, STMN2, ANKHD1-EIF4EBP3, TRIB1, CEBPD, CST7, ELF3, LBR, MALT1, MCOLN2, TOR1AIP2, IL1RAPL1, CXCL14, CD28, IER3, CAPN10, POLB, TEAD3, AMACR, MAL2, HLA-DMB, RAB17, TGFBI, DNAJC14, GLYATL1, NOP16, ZNF44, LPL, APOC4, SLC19A2, GPR4, RNF186, EZH2, H4C7, UGGT1, KCNE4, FUT9, DCLK3, ARMC3, FAAH, VMP1, AKAP8L, KIF16B, MIP, F2R, MYL10, GNG12, MEX3B, PIK3R5, SRC, KRT8, PDLIM5, MXD4, INSM1, FCER2, KCNK10, ENAH, EMB, GTF3C6, IL1B, CRB3, CALML5, EXOSC6, TNFRSF12A, CHRNA4, CCDC50, ACTN4, PPIL6, WNK2, ARID5A, RACK1, PRR16, DSG3, RASD1, PAPLN, HLA-DRB4, SDK1, KCNH8, APOLD1, CARD9, CRISP3, RIMS1, C5AR1, FPR1, KCNN4, ADAMTS9, HM13, APRT, NFE2L3, F7, RCC1, MYO18B, TIPARP, CTHRC1, HTR1A, SERPINA3, STEAP4, CA8, CORO1B, LRP8, IER5, TMC5, DIDO1, TMEM178A, SLC13A3, NFKBIL1, ERP27, PTPRN2, CTRB1, CADM1, ZFAND5, SSH1, REPS2, CASKIN2, SHMT2, APBB1IP, PRSS8, MAN1B1, RUNX3, GGTLC1, F2, EPCAM, CST6, NAIP, LSP1, ALDH3A1, RFX6, COX6A2, FCGR1A, DEFB119, B3GAT1, TTLL5, RASSF2, MAFF, RAB43, SIN3B, C1QB, FOXJ1, CDCA2, IGL, LILRB3, SLN, TNIP3, HAUS3, CAVIN1, PRG4, AGTR1, LTB, CLTB, TESMIN, GON4L, NDUFAF6, PALM, SFRP4, EXOSC5, KRT4, HLA-C, PLK3, MMP10, LPXN, CD83, TDO2, CPA5, CNTD1, THBS4, MMD, MUC6, PTGS2, IRF5, CCL19, NEDD4L, SPATA19, LIMK1, FAM3D, MED16, GP1BB, PITX2, NOX4, SIPA1L2, COL1A1, ENPP3, PAFAH1B3, RORA, ARHGDIB, ANGPTL4, PLA2G7, A2M, DNAJC12, CCDC85B, GPT, ICAM1, CDH11, NFKBIA, APOL3, SI, CBLC, SFXN4, NKX2-2, ACY1, DUSP2, IRF2BP2, IGSF6, CRTAC1, ITGAL, CNPY3, DGCR6L, CD52, MBOAT2, C1orf116, ZNF467, PICK1, SOCS3, GPSM1, ATP8A1, TRPM4, SCGB1A1, ERI2, DNAJB2, PROS1, LARP1B, MCCC2, GASK1B, FOXD1, GAL, HSPD1, AGR3, CAMP, CD3D, VSTM2L, NT5DC2, GNL3, KCTD12, ZNF331, HTN1, CXCL10, SPINK1, GGCT, URGCP, MILR1, HNF4A, GDF15, TSPAN3, SLC15A3, RIPK2, MARCKSL1, CYP4F8, IL17C, LAIR2, GFUS, HDLBP, ITGBL1, CISH, CCDC88B, HES1, SP5, PRAME, HS3ST2, CACNA1D, HSPB7, NEIL3, FLOT1, F5, SNRNP70, REXO2, MOXD1, PDGFRB, RGS10, SLPI, HLA-DPA1, CCL4, EGR1, IL20RB, MTARC1, TRAF3IP3, CSAG3, POLR2E, FLG2, CCDC198, ISG20, SLC7A7, RPF2, MMP19, ASB5, PAX8, PSCA, AIF1, HLA-DQB1, SPDEF, PLXND1, LMNTD1, CMTM3, PKHD1, REEP3, CXXC4, SUCNR1, RIPOR3, CLDN7, FERMT3, MRPL41, PABPC3, KDF1, H2AC25, KLF2, PDK4, SLC22A23, OPALIN, TRA, ERBB3, TMEM131L, KRT18, KLF13, PPP6R1, ERRFI1, MKI67, TCN1, P4HTM, PKIG, BTG2, KCNN2, INPP5D, CD70, RERE, F3, TIMP3, THBS2, HENMT1, PBX4, MFSD12, NR4A1, TBL1Y, CETN1, PLA1A, BOK, C19orf18, BHLHE41, MYRIP, PLAT, PSD3, CCN1, SMOC2, TRIM68, GGTLC2, CLDN4, GALNT15, CH25H, ASB9, OCLN, U2AF2, GCNT3, TDRP, CSRNP1, RBM33, ITGAX, SFTPA2, LAD1, CXCL9, CHRDL2, COPE, BAIAP3, IPO11, STAP1, AK5, APOL1, OGDHL, ZNF587, SELE, SERPINB4, APOF, PLEK, CCN2, YIF1B, THBS1, H4C9, ADRB2, UBD, ITGA8, IFI30, UGT2B4, GATA6, ANGPTL3, UCK2, DNAJC10, RHOU, DPP10, NTN1, CCL18, PCDHB2, MMP26, GZMK, PLEKHS1, PHLDA1, ACKR1, TSSK1B, EDN1, HEYL, FLVCR1, RPL22L1, PARG, SPAG5, C1QA, SLC43A1, SGK1, ODC1, RASSF7, S100P, AREG, ARHGAP30, GABRB3, JUN, PPA1, SLCO1A2, PNMT, PTGER4, CXCL11, NEDD9, GIPC2, VIPR1, H4C12, CATSPER2, RUNX1, SLC39A2, OPLAH, NIN, SLCO2B1, IGF2, GALE, UQCC2, CBR3, CSF1R, CD247, PDZK1IP1, SIM2, PRXL2C, INSL6, ACSM3, CYP4F2, SAMHD1, FOSL2, TBL1X, ZC2HC1A, SOD2, THSD1, ARB2A, MAGED4, ANKRD44, COL10A1, GCNT1, SCUBE1, LCE1C, SPINK2, TNS1, ARHGAP45, RABEP2, THBD, CCDC3, GADD45B, NEURL1, EVI5, CPZ, STATH, FA2H, SRGAP2, PTPRK, SMPD3, SOX5, ADGRF1, PIM2, PPP1R1B, SMOX, UBE2E3, IL6, B3GNT5, HTRA4, GLRB, GUSB, PMM2, CD48, PAQR6, RPGRIP1, BCL3, ICA1, C19orf33, AVPI1, PPDPF, LY96, ROR1, RAMP1, NCKAP1L, CCL2, VIP, PRSS22, FAP, MYO7A, TFE3, GPX2, S100A9, ZNF768, ARPP21, TOX3, FNBP4, UCN, TFPI2, HLA-DPB1, ZNF765, PIM1, LFNG, ESRRA, HSD17B11, RNF24, GCM1, ZNF236, DMBT1, APOC1, THEMIS2, ETS2, PDIA5, PLTP, TMEM87A, GALNT7, OR52N1, BICD2, ZNF692, KRTCAP3, KCNK1, HS3ST1, RPL29, CEBPE, BIRC5, MYH4, HMG20B, RGS1, PIM3, KLF6, TSPAN33, TBX1, CSRP3, PNLIPRP3, PHF6, LRRC8E, MCL1, LAMC2, ST14, DUS1L, IL27, GRB14, TMEM45B, CXCL2, ALDOB, LMTK1, INPP5J, HS6ST2, IL26, IL4I1, TXNDC17, SYNPO, VASN, ATF3, TGM2, ASB7, CEBPB, CHI3L2, GBP5, SLC26A2, H3C4, ZNF614, PWWP3B, GUCY1A1, RBP3, KLF4, HLA-DRB3, PZP, CENPN, APOBEC2, NLRP12, F13A1, SLC20A1, PHIP, KHDRBS3, PRKCSH, C3, OR51E2, CAMK2B, HSPA6, PLD3, ELF4, ADAP2, RAC2, WNT2, NECTIN2, GSTT4, UPK1B, MAOA, CD2, VEGFA, ZFP30, LCP2, APBA3, TRIB3, TREM2, KRT17, RCN3, SLCO1B3, CDK19, RHBDF2, TMF1, HSPB3, DHX57, MCTP2, TNNC1, ADRA2A, RPL36, ZNF577, HAPLN3, CCDC78, ZCCHC2, IFNG, SBF1, MYC, EEF1A2, ATAD3B, SAT1, KDM8, UAP1, HCFC1R1, GDF11, MATK, ENTREP1, ZSCAN16, TXLNB, MYOM3, CATSPERB, SOX17, C4B, ADAM2, CAMKK2, INHBA, H2AC7, CCDC125, PPP3CA, ADPRHL1, PAX3, MBP, NET1, DHDH, SNCB, MTHFD2, IGLL1, EGR2, BRDT, EMP1, PAXBP1, ACTN2, EIF4B, LPP, FBXO25, ENTPD5, BCL6, KCNC1, C1R, TACSTD2, MANEAL, RHPN1, AGR2, ENC1, CASP2, APOBEC3B, HPN, EFNA1, CYTH3, ARHGDIA, PRR7, SLC16A3, CDC37, NPSA, MCFD2, CSGALNACT1, UHRF1, TOM1, CAPN2, CCR7, NHLH2, ABTB3, MAN2A2, CHRM3, ADM, KLK12, CCT6A, CRIP1, GSR, FOSB, ACSL5, ARHGEF26, CDKN1A, PEX6, CLEC12A, SPRY1, DYRK3, ZNF511, MAP2, H2AC13, MIF, AMPD1, VAV1, ZFX, FOS, FBP1, DUSP6, BAMBI, CLDN3, SMIM3, TACC3, PTPRC, LCN2, DAPK1, SYNPO2L, NUDT8, DNAJC2, LRATD2, TMTC4, RGS16, PRUNE2, CDK9, LRP4, APOE, FZD4, AKAP17A, PTP4A1, HLA-DRB1, AGMAT, CD14, PERM1, TMEM132A, CCL3, CBR4, TMC4, CNKSR3, MICAL2, DEFA3, LAMP5, EGR3, GSC2, NR4A3, H2AC18, BIK, CD69, NUF2, GPR183, RNF43, IL1RN, KPNB1, PRKAG3, TESC, MLPH, PYCR1, CHI3L1, S100A8, SLC25A6, TCIM, SHROOM1, NCF2, MELK, HCK, NRAP, CD53, SPP1, H2AC8, GMDS, CKMT1B, CITED4, OXT, RAPGEF5, TLCD5, CITED2, JUNB, FGF13, TAF1D, FAM24B, COMP, AFDN, NR4A2, TUBB2A, TXLNG, ZNF165, RPS2, ZFP36L1, TBX2, NCR1, CFI, S100A11, ITPR3, DNASE2B, MMP7, RIGI, TBX4, GRB10, CGREF1, TMSB10, PGC, KLF10, PDIA2, SRARP, LCE2A, H4C11, ZDHHC9, SEL1L, C1QTNF4, PCTP, ZNF385B, FGD4, TMPRSS4, CX3CL1, LPGAT1, OGT, BATF, BICD1, MRAS, MEI1, CLYBL, CPXM2, MUC1, STX6, INF2, PREX1, PYCR3, AFF1, SPOCK1, GADD45G, DZIP1L, LRRC2, H1-3, RPH3A, MID1IP1, CADPS, NNMT, MGAT4B, LAPTM5, ERG, CXCR4, FCGR2B, TYROBP, SERINC2, ELL3, MDM4, CXCL1, SLC2A3, NUCB1, CLDN1, ZNF217, GATA5, COL9A2, IER2, TMEM130, TNFRSF21, MYL11, HRH1, SFTPA1, PCDHB10, TAP1, TIMM13, ACSM1, DUSP5, FCGR3A, PIK3R3, ERVH48-1
Column: pone.0010547.s001.xls-ERG-high-GENES_UPREGULATED_IN_ERGhigh
Caption: each subgroup is shown in Fig. 1C and the gene lists are shown in **Table S1**  Genes differentially expressed in tumor subgroups.(0.45 MB XLS)  Click here for additional data file

Paper: PMC2866657 (part 1 of 4)
